Paper: PMC6505263
Source: Rummagene, which extracts columns of genes from supplementary tables. Genes are given as human symbols even where the study used another organism, and not in the table's order.

Column: 12263_2019_639_MOESM2_ESM.xlsx-Asso_ExpressVsCarot_normbackfil-Unnamed_1
Caption: total of 533 probes were associated (P ≤ 0.05) with total carotenoids (Additional file **2**)  Table S2. Probes showing significant association with plasma total carotenoids (n = 533) (XLSX 42 kb)
Genes (377): ABCA1 ABCC5 ACAA1 ACACB ACSS1 ACYP2 AFF1 AGK AGMAT AHR AIF1 AIG1 AKR7A3 ALG11 ALKBH1 AMACR AMER3 ANXA11 AP3M1 APOL1 ARAP2 ARHGEF10 ARRDC5 ARVCF ASIP ASPM ATF1 ATP2B4 AZU1 B3GAT1 BACE2 BAD BAG2 BAIAP2 BCL2L13 BCR BHLHE40 BIRC3 BIVM BUB3 CAMK2G CASP7 CASP9 CCDC142 CCDC61 CCDC86 CCNF CCR2 CCT7 CD1E CD300C CD40 CDC25C CDCA7 CDH23 CDH24 CDS2 CEACAM1 CELA1 CEP78 CHCHD1 CHRNB4 CIB1 CIPC CISH CITED4 CLK3 CMTM3 CNPY4 COLQ CORO2A CPA5 CPT1A CR1 CR2 CREB3L2 CRK CRTC1 CSAD CSRNP2 CXCL17 CYLD DBN1 DCLK1 DCLRE1C DDX19B DESI2 DLEC1 DNAJB14 DNAJB4 DNAJC25-GNG10 DNM1L DPH6 DPH7 DRAM1 DTX3 ECD EED EIF3K ELAPOR1 ENPP2 ENSA EPAS1 EPHB1 ERCC3 ERGIC1 ERP44 ETHE1 ETS2 EXO5 F2RL3 FAM110A FAM13A FASLG FBXO3 FBXO5 FCER2 FES FEZ1 FNIP2 FOXC1 FOXO3 FYRD1 GABBR1 GABPB2 GALK2 GATA2 GFI1 GFRA2 GK5 GLRX3 GOSR2 GPHRB GSTM2 GZMM H2BC17 HEATR3 HEATR5A HERC6 HNRNPA1 HNRNPA2B1 HNRNPR HSDL1 HSH2D HSPA6 ICAM4 IDH3B IDO2 IFRD1 IKZF2 IKZF3 IL1RAP IL4R ING3 IRF7 JAML KBTBD4 KCNAB2 KCNK6 KCTD21 KIF5C KIF6 KLF6 KLHL7 KLRC2 KLRC3 KLRD1 KMT5A KTN1 LAG3 LAMC1 LAPTM4B LBH LCOR LDHA LGALS2 LGALS8 LNPK LOXHD1 LRWD1 MAF MAFF MAPK7 MARK2 MBNL1 MCCC1 MCRS1 MDC1 MED27 MEF2B MFSD6 MGAT3 MICAL2 MIX23 MOB4 MPHOSPH9 MPO MRPL10 MRPL49 MRPL55 MRPL57 MRPS12 MS4A14 MUC2 MUCL3 MYBL2 MYBPC3 NAA30 NAA38 NAA50 NBL1 NCDN NCS1 NDUFAB1 NEBL NEDD4L NEDD9 NF1 NHLRC2 NIPSNAP3A NLK NME7 NMI NOP56 NPSR1 NR2C1 NSMCE3 NUCKS1 NUP43 NXNL1 OPN3 OPRL1 OTP P2RY2 PAK5 PAQR7 PCNA PDHB PFKM PHOSPHO2 PJVK PKD1L2 PLEKHB2 PLEKHG1 PNN POLE2 POLR3K PPCS PPM1G PPM1H PPP1R3B PPTC7 PRKAG1 PRKCZ PRKRA PRMT1 PRPF31 PSMD6 PTGR3 PTP4A1 PTPRJ QPRT R3HDM1 R3HDM2 RAB3IP RABL2A RAD21 RANBP1 RASGRP2 RHBDL3 RNASEH1 RNF19A RNF25 RORA RPA2 RPAP1 RPLP1 RPUSD3 RRBP1 S100PBP SAMD3 SAV1 SCLY SCRN1 SCRN2 SECTM1 SIRPB1 SIRT5 SLC10A7 SLC16A3 SLC22A5 SLC24A4 SLC25A4 SLC39A6 SLC39A7 SLC3A2 SLC45A3 SLC4A1 SLTM SMAGP SMARCB1 SMYD2 SNRPN SNU13 SOAT1 SORD SPRY4 SPTLC2 SRPK2 SRSF11 SRSF2 SS18 ST6GALNAC2 STK35 SVIL TAOK1 TBC1D3I TCEA2 TCHP TCP1 TDRD7 TELO2 TENT4A TENT5A TERF2IP TFF3 TGFA TGM1 TIA1 TIAL1 TIAM2 TIRAP TMCC3 TMEM120A TMEM63B TMEM71 TMOD3 TNFRSF4 TNFSF14 TNPO2 TOM1L2 TP63 TRAPPC10 TRIB1 TRPV1 TSPAN18 TTPAL TTYH2 TUBG1 TUT4 TXNL4A UBA5 UBE2I UNC13B USP33 VAV2 VHL VPS41 XYLT2 YY1AP1 ZBTB47 ZBTB48 ZFPL1 ZNF160 ZNF227 ZNF274 ZNF3 ZNF383 ZNF408 ZNF626 ZNF638 ZNF683 ZNF687 ZNF695 ZNF772 ZNF782 ZSWIM4
